Paper: PMC9744785
Gene lists read by software from the paper's tables and supplementary files (Rummagene). Names were converted to human gene symbols, whatever the organism studied; row order is not kept.

Column: fgene-13-1059325.pdf-1-ACPP
Genes (29): CLEC2D, FRAT1, BEST1, SLC8A1, SLC38A1, DOCK5, KLF12, RIC3, FAM161A, DENND11, RBM11, RBM47, ZNF14, MCEMP1, CFAP70, ADAP2, TIMP2, BIRC3, JDP2, MIDN, TRAF5, CLK4, CLK1, SACS, LRBA, ZNF573, ZNF30, MICU3, ZNF529
